Paper: PMC12350614
Gene lists read by software from the paper's tables and supplementary files (Rummagene). Names were converted to human gene symbols, whatever the organism studied; row order is not kept.

Column: 41467_2025_62613_MOESM1_ESM.pdf-3-ID
Genes (6): POLD3 DDX17 STXBP1 ZNF398 IL2RG TP73
